Paper: PMC8607456
Gene lists read by software from the paper's tables and supplementary files (Rummagene). Names were converted to human gene symbols, whatever the organism studied; row order is not kept.

Column: ACN3-8-2184-s004.xlsx-Polyserial_Correlation_Upreg-Gene_Symbol
Caption: with the increasing severity of the histologic stratification (correlation coefficient r ≥ 0.4) (Table **S5**)  Table S5. Results from the polyserial correlation analysis, the corresponding gene ontology analysis for positively and negatively regulated genes, and ingenuity pathway upstream regulator analysis  Click here for additional data file
Genes (404): GRN, MRFAP1, MFAP4, SFRP4, ANGPTL1, DPYSL3, MYOC, CD99, HNRNPU, SNRNP70, CDK2AP1, VIM, DDX5, ILF2, RPL5, TPPP3, ENO1, IL13RA1, CAVIN1, S100A16, YWHAH, TAGLN2, CNN3, RBM3, MYL12B, HLA-DRA, USP22, ITM2B, CTDSP1, CD63, ANKRD1, SMPX, PMP22, GANAB, FUS, GLUD1, CDC50A, CLEC3B, MSRB1, OS9, RPN2, MGP, PBXIP1, CFD, MYH9, CTNNB1, S100A6, DPT, IFITM2, TRAM1, SERF2, LMNA, NES, FSTL1, TNS1, GNB1, ANXA5, LHFPL6, GRINA, TUBB6, FKBP1A, AHNAK, ALDH3A2, C1R, ALDH1A1, H3-3A, ATP1B4, PLIN1, COL12A1, MYL4, LGALS1, MRC2, S100A11, HMGN3, SLC25A5, TAGLN, EMC10, WDR82, XIRP1, CXCL14, FCGRT, APP, MYOM3, SLC39A7, ARGLU1, ICMT, ARCN1, ESYT2, ECM2, HSPG2, OGT, CTSZ, PFN1, S100A4, KHDRBS1, TMSB4X, S100A10, YWHAQ, JAK1, COL14A1, ASPN, NDFIP1, SH3BGRL, SLC44A2, SAT1, MUSTN1, HNRNPAB, CDC42, RNASE1, DCN, SPARCL1, AP2M1, COL6A1, LAMP1, THRSP, IFNGR1, YWHAZ, ARF4, PNRC2, CSNK1A1, ANGPTL2, RPL11, GSN, EMP1, TNFAIP2, PPIB, ATN1, TUBA1B, INPPL1, CAPNS1, ANXA1, ISLR, TPM4, PJA2, IGFBP7, SERPING1, EIF4G2, RHOB, FMOD, CPE, MYL6, CANX, CCDC80, FABP4, TIMP3, TLN1, TM9SF2, GPNMB, ATP6V0E1, TMEM259, EEF1A1, PLP2, AOC3, SELENOF, PABPN1, MYL9, PTTG1IP, DMPK, THBS4, HMGN2, PRNP, TMED9, ITM2A, TRIM8, FLNA, MSN, MXRA5, COL1A2, NPIPA5, HNRNPA0, PTMA, CASQ2, NDN, EIF4H, ITGB1, SCD, MAGED2, SMOC2, CALU, TGFBI, SURF4, IGFBP6, MAP2K3, PSMB4, HSP90B1, PLS3, STOM, FNDC1, BHLHE40, RRAD, CXCL12, CD81, AEBP1, NONO, TMSB10, ID1, CD9, COL5A1, FBLN2, C1S, CSRP3, B2M, TNXB, CTSB, MCU, HSPB8, CHRDL1, FBN1, GNB2, DDX17, PSMC4, RHOA, CYB5R3, CHRNA1, SERINC3, NID1, MTURN, KIF5B, WSB1, LAMC1, FHL1, ARF5, PGAM1, FKBP8, SRSF11, TGOLN2, LRP1, RTL8C, PODN, ARL6IP5, CD164, LGALS3, OGN, SERPINF1, FTL, SDCBP, C3, CAP1, MXRA8, DDOST, TAX1BP3, CD151, MTPN, STAT3, IGFBP4, ACTN4, PRRX1, SERINC1, HNRNPH1, UBXN4, CCT3, FN1, PABPC1, LAMB2, ARHGDIA, CALR, ACTB, UBE2H, TXN, CCNL2, CAV1, TMEM43, CD74, ABLIM1, POSTN, HNRNPA1, TCEAL4, DSTN, GPX1, CFH, PICALM, DYNLL1, HLA-E, ABCA8, IRF2BP2, C6orf62, PIGT, IL6ST, LGALS3BP, ZFP36L1, ADIPOQ, LUM, REEP5, KDELR1, XRCC6, YWHAB, HMGB1, CLIC1, ACTR1A, MFAP5, PDIA3, COL5A2, ACTG1, MARCKS, CST3, HTRA1, UCP2, OLFML2B, EPHX1, DNAJA4, MYBPH, LAPTM4A, ARL2BP, EFEMP1, TIMP2, PI16, PDGFRL, CDKN1A, BRK1, PAM, TIMP1, PEA15, HSPB3, RAB14, ANXA2, HSPA5, SLC25A6, PGRMC1, FBLN1, SPTBN1, NBPF14, PTMS, GPC3, BTG1, MTCH1, SPARC, CCN2, ADIRF, ARLN, NATD1, COL3A1, LIMCH1, MIMS2, CTDSP2, ILK, SF3B1, PLAAT3, ATP6AP2, ANXA6, SFPQ, LTBP4, PDGFRB, HNRNPK, PPIA, SH3BGRL3, CFL1, COL4A2, C5orf15, APLP2, BGN, EHD2, NPM1, ACTC1, CD34, ELN, ENG, YAP1, MYH8, ANP32B, HNRNPA3, MRFAP1L1, ME1, SLC40A1, EIF4A1, COL1A1, TGFBR2, MFGE8, RAB1A, ACKR3, TUBB, CYBRD1, PRDX1, MYADM, JUND, CILP, RPL3, LENG8, LIMA1, COL6A3, SDC2, MMP2, ASAH1, TUBA1A, SRSF6, ERLEC1, MYH3, TNS2, PCOLCE, PHLDA3, SELENOP, CTNNA1, TNNT2, CTSK, COL6A2, VAT1, PLTP, PLPP1, ZYX, RBM39, CLIC4, CA3, ACTR2, BZW1, MARCHF7

Column: ACN3-8-2184-s004.xlsx-Polyserial_Correlation_Downreg-Gene_Symbol
Genes (717): TRAPPC5, RPL22, ISCA1, EIF3F, EIF3E, DLAT, CBX1, RPL39, RTF2, SERBP1, STIM1, VBP1, ASB2, AFG3L2, SLC29A2, PRDX6, ALDH5A1, ANKRD40, KLHL31, STUB1, LSM10, IDI2, BTBD6, STK25, MRPL3, MID1IP1, COPS6, RPL27, TMEM52, RPL18A, SUCLG2, MTFR1L, UBAC1, GLUL, RPS15, GPI, NXPE3, PLAAT1, COX6B1, UBXN1, NDUFS8, NDUFB2, TSC22D1, NDUFA12, MFN2, SPEG, SOD2, AAMDC, PCBD1, SFXN4, UQCRFS1, AKAP1, OBSCN, ZCRB1, SYNM, ACADS, PPTC7, PPP3CB, KARS1, PHPT1, KGD4, ATP5IF1, COX7B, ACSS2, ECSIT, PMF1, OSBPL1A, ZFAND3, KBTBD12, TMEM126A, DHRS7C, SIX1, DCUN1D2, CCDC28B, MRPL58, NDUFB6, EIF4A2, PSMF1, EPM2A, MRPS9, UBL4A, UBE2D1, FASTK, ASB8, PREP, PDCD5, C19orf53, RAB12, SUN1, HADH, RPS15A, RMND5A, PRDX3, PRKRA, RNF5, MSRB3, DNAJB5, ROMO1, GADD45GIP1, EIF5, CD99L2, RPS21, YPEL3, CISD1, DENR, LRPPRC, BLVRB, TMEM143, COPS2, EIF3C, NDUFS6, RPLP1, KPNA4, MTX2, POPDC1, ETFB, COPS3, ADSL, SSNA1, EIF3H, SAP18, UQCRC2, CLUH, CCDC43, ALDH9A1, CMBL, NDUFB9, EEF1D, FBXO32, PPIF, ESRRA, STOML2, HNRNPM, BHLHE41, PLPP7, NDUFB10, ACO2, EPDR1, MRPS33, METAP2, SLC2A4, PCBP1, SLC25A12, PGK1, PHB2, TRIM7, UBR3, KTN1, MRPL15, UBE2D2, EEF1B2, CAPZA2, SMIM26, KIF1B, ATP1B1, EMD, SUMF2, LSMEM1, PPP3R1, SYPL1, DGCR6, RPL3L, UBE2D4, SPAG7, SESN1, SETD3, CUEDC2, NDUFA8, ALKBH7, OSER1, LMOD1, DCAF6, SSU72, VDAC2, SUPT4H1, MGST3, NDUFB1, PCMT1, FIS1, DYNLL2, RPS28, ASB11, AKR7A2, STAT5B, RBX1, RPL37A, ANAPC13, GPT2, ATP5F1E, LTAP1, RPL30, MDH2, ADIPOR2, ST13, NRDC, HINT3, POPDC3, EMC6, MAF1, KIF13A, TBX15, JPH1, WDTC1, RPS10, MRPS24, SGCG, ARIH2, COX8A, ACTR1B, MRPS18A, VPS4A, SAR1B, HAX1, IGBP1, ATP5MF, KEAP1, MRPS34, ASB12, POLR2J, SNRPC, GLRX5, PCMTD1, EPRS1, PLGRKT, PDK2, ASB10, UBE2G1, MRPL12, SNU13, UBA52, PIP4K2B, CAP2, NDUFC2, RPS25, HOXC10, TUBA8, CEP20, FXR1, RPL38, ATP5PO, CMYA5, SLC25A11, PAIP2B, PARVB, DTNA, LMOD3, NAP1L4, PDHA1, IPO13, SDHA, PSMC2, BABAM1, THOC7, CAND2, PDHX, HIGD2A, UBAP1, ALDOA, NEDD8, CDV3, USP25, SCN4A, HSF1, COX14, DRG1, NDUFS3, NDUFA13, LRRC47, BZW2, MRPL44, ARAF, RHOBTB1, ECI1, KLF9, EEF1G, BCKDHA, IPO7, ANAPC16, MRPS28, RNF123, C1QBP, CSNK2A1, RNF144B, NDUFA2, H2AZ1, MACROD1, PARP1, NDUFB4, AKTIP, RPL32, MYORG, TIMMDC1, MTLN, RRAGD, LAMTOR5, LYPLA1, CUL4A, CLIC5, RAB10, CACNA2D1, COX5A, NDUFS1, UTP11, NEDD1, ASNSD1, CIPC, FABP3, CHCHD1, ATP5PD, DEPTOR, HTATSF1, GTF3C6, IDH3B, SYNGR2, PHYH, TIMM23, SYNJ2BP-COX16, UQCRQ, DHRS7, UACA, NDUFAB1, NDUFS7, EIF4B, SLC7A2, MAP2K2, FBXL5, COX7C, MRPL37, MRPL34, HSPA9, KPNA3, UBE2B, SCN1B, HDLBP, PER1, CYCS, NUDC, UBE2R2, EMC7, RPP25L, CCSER2, NDUFA9, JPH2, SLC19A2, QDPR, PSMD2, MSS51, KCNA7, PFDN2, GNPAT, MRPL16, DUSP26, MRPL39, CIMIP2B, SKP1, FDFT1, ZYG11B, PHKB, ATP5F1D, ITGB6, ART3, ATP5PF, COQ5, NUDT3, PSMA7, GADD45G, TOB2, ASB15, ATP1A2, EIF3K, CCDC124, SCCPDH, TMEM205, LRRC20, HECTD1, PPP1R3A, PTP4A1, MYLK2, PTGES2, SDHB, NR1H2, POLE3, EIF2A, RCSD1, SLC16A1, TIMM17A, POMP, STT3B, ATP6V0C, TRIAP1, CAPN3, CHCHD10, RDX, COXFA4, RPL29, RPS29, LRRC39, PLCD4, SRM, ENDOG, TXN2, ECPAS, HMGA1, UBL5, CRKL, UPK3A, GOT2, NMRK2, FBXW5, RPL27A, TRIM63, POLR3GL, NDUFB3, RPS16, PPP1R3C, MPC1, FXYD1, YBX3, OAZ2, PTGES3L, PDHB, ATP5MC3, MAP1LC3B, VEZF1, ANAPC11, PPP1R3B, CUL1, CACNA1S, SMCO1, MRPL18, DDX1, TMOD4, NHERF2, COX17, JSRP1, SDHC, MAPKAPK3, APEH, PSMB6, ELOB, EIF5B, ETFRF1, MYO18B, CTDNEP1, ZBTB18, NDUFV1, CLTB, TRPC4AP, MCRIP2, ATP5MC2, ALDH4A1, EIF3J, SUCLG1, UQCRH, LAMP2, IMPA2, TSR3, UBE2L3, METTL9, TNKS2, MRPS15, HJV, ANKRD9, IP6K3, MAMSTR, NDUFS2, BSG, PHKG1, PRKAA2, KLHDC3, POLR2I, SRL, IPO5, ACADSB, PPP2R3A, OPTN, RPL37, H2BC21, EIF3I, AMFR, TMOD1, IK, ATP5MJ, PSMD7, KCNS3, UBE3A, SAT2, CUL5, RPL8, CAMK2G, VDAC1, RPS13, TCEA3, FAM220A, DUSP3, MRPL33, CS, AMPD1, MRPL24, PHF10, OGDH, PDAP1, ANKRD23, SH3BGR, GRSF1, NIPSNAP2, NDUFA10, MRPL20, ACOT2, NDUFB7, ABCF1, TRIB1, RTN2, SNTA1, RSL24D1, PPP6C, LRRC2, YBX1, DEK, CIAO2B, RAB5B, SGCA, PSMD13, GPS2, HHATL, MKNK2, EIF3G, IDH2, TTC1, ATP5MC1, PRADC1, DCXR, EIF2S2, AURKAIP1, FLII, YME1L1, COQ9, FSD2, MLEC, ADSS1, NFU1, EIF4EBP1, FITM1, NDUFA5, AHSA1, RPS5, INPP5A, FHL3, MRPS18B, PABPC4, RAB5IF, PHB1, ENSA, NOL3, MMADHC, NDUFAF1, MRPS7, CCNG1, UBXN6, RPUSD4, H1-0, CENPB, PERM1, TMEM38A, DGLUCY, CDKN1B, TOMM7, CEBPB, SLC36A2, ATPAF1, GSTT1, DLST, BANF1, NDUFV2, PRPF6, TUBA4A, RAD21, SCAMP3, ANO5, SNAPIN, PLEKHF1, EEF1A2, MRPS16, ANK1, KCNJ11, ADRM1, PTOV1, PPP1R2, DLD, UBALD2, ATP5MK, RTRAF, PRKAG1, TBC1D4, AIMP2, COPS9, CWC15, PPID, GYPC, UCP3, DBNDD2, NDUFA3, KLHL21, PARK7, NDUFB11, TFDP1, ZMAT2, FH, NDUFA6, TRAP1, MPC2, BCL6, BOD1, TAB2, GLO1, EI24, CAMK2B, ECI2, GMPR, COX5B, ALKBH5, VDAC3, CDK16, TMEM120A, DMAC1, RAB7A, PEBP4, MRPL51, EIF1B, DGCR6L, POLDIP2, ARL6IP4, PRDX5, XTBD1, MAOB, TIMM13, DNAJC19, CHCHD3, UQCRB, YIPF7, PCBP4, JUP, NEK7, ETFA, STRADB, SMIM30, SELENOK, MRPL9, TXLNB, COX7A1, COPS8, CLCN1, RAF1, MBNL1, GPD1L, KLHL30, RCC1L, CHTOP, RPL35, PDP1, MRPS35, PAIP2, MTUS1, RAD23A, PPP1CB, FUNDC2, PGM1, ERAL1, NDUFB5, GUCD1, TRIP10, HIBADH, SNRPD2, MAPK12, USP2, UQCRC1, PRKAR2A, RBM24, GNG5, CACNG1, ZNF32, TECR, HSDL2, TACC2, PFKFB1, PRKCQ, DHPS, SELENOW, TFRC, ACAT1, NDUFC1, ACADM, H6PD, FAU, SUCLA2, MTCH2, IMMT, USP19, AQP4, PLEC, RAPSN, PPM1B, RWDD4, SMIM20, PAIP1, UBE2E3, PTP4A2, RBM38, SMDT1, TRDN, MYPN, PKIA, H1-2, NDUFAF2, COX6C, RPL14, ATP5MG

Column: ACN3-8-2184-s004.xlsx-Polyserial_Upstream_Reg_IPA-Â_2000-2015_QIAGEN_All_rights_reserved
Genes (173): SPDEF, KRAS, F10, MYC, CIP2A, SUPT16H, TGFB1, CHI3L1, AKT1, TP53, NFIX, SYVN1, NEDD9, HDAC2, ZDHHC2, BMP2, MYCN, HAND2, BMPR2, ETV5, RBM5, KLF11, DEF6, CALR, LGALS1, PRNP, SBDS, SMARCD3, SEL1L, TWIST1, PLK1, SP1, NEUROG1, H6PD, PTP4A3, CUL4B, KDM5B, GPI, HNF4A, RXRG, SMAD3, SF1, HGF, SKP2, SOD2, ZBTB7B, DYSF, ZNF148, IL6, GLI1, PRKCD, BRD2, TBXT, EGFR, DICER1, NR3C1, PHB2, SREBF1, SSRP1, STOX1, GFAP, TASP1, HOXD10, FOXM1, ACO1, FOXO4, PGR, BRCA1, SYNM, SUZ12, RLIM, THY1, TNC, L1CAM, FOXC2, S100A10, MYB, LOXL2, SIN3A, HCAR1, CD24, PNN, NPM1, CCN5, DNAJB6, HDAC3, TP73, NUP98, FANCD2, CLTC, MAP2K1, TCF7L2, LASP1, RFXANK, LIPE, XBP1, MACROH2A1, NRAS, AZGP1, ABCB7, RAD9A, LARP1, TWIST2, OGA, TFAP2A, CACNA1C, NRP2, MCAM, SLC29A1, SP3, ESRRG, CCN2, ERBB2, GPER1, CTNNB1, BMP10, TBX5, TP63, CLDN7, PLAUR, SNAI2, FBN1, SRF, VHL, MDM2, PRMT1, ENTPD5, MYOCD, MITF, FOXO3, ESR1, TGFB3, NUBPL, GDF2, CXCL8, HSF1, AIFM1, ADGRG3, CLCA2, MAPK9, KDM5A, PTGES, AKT2, SLC37A4, FSTL3, SMARCA4, SFTPA2, ELAVL1, CELF1, S100A4, ATP2A1, GATA4, HFE, NUMBL, RFX5, SMAD1, CDCA2, RHOC, APOE, SPP1, FTH1, PPARG, CREB3L1, GRN, NUAK1, SLC12A6, FOXA1, FZD8, NACC1, DVL1, PPARGC1A, PNPT1, CAV1

Column: ACN3-8-2184.nxml--Upstream_regulator
Caption: skeletal muscle, we used the upstream regulator analysis tool in the IPA platform (Table **1**)  Upstream regulator analysis results of the differentially regulated genes obtained from the combination of microarray and RNA‐Seq dataHDAC6PGREGFRIL5RLIMSMARCD3MAP3K14TAZNEDD9RBPJMAP3K7miR‐29b‐3pHDACCOL18A1WISP2FBN1FOXA1IgGMGEA5SPDEFER
Genes (17): PRRT2, AKT1, TGFB1, RELA, TWIST1, CCN2, PRKCD, SYVN1, ERBB2, CSF2, TWIST2, EIF2AK2, GLI1, MAPK8, HIF1A, CCL5, MYB

Column: ACN3-8-2184.nxml--Upstream_regulator_1
Genes (17): FOXA1, HDAC9, MAP3K7, RBPJ, IL5, SPDEF, SMARCD3, HDAC6, EGFR, RLIM, FBN1, OGA, NEDD9, COL18A1, MAP3K14, PGR, CCN5
